Paper: PMC3412627
Source: Rummagene, which extracts columns of genes from supplementary tables. Genes are given as human symbols even where the study used another organism, and not in the table's order.

Column: v1.xml-Table_2-Gene
Genes (6): DEFB1 NOD2 LY96 IFNG TGFB1 ACAA1
